Paper: PMC9731888
Source: Rummagene, which extracts columns of genes from supplementary tables. Genes are given as human symbols even where the study used another organism, and not in the table's order.

Column: main.nxml--Gene_Symbol
Caption: with over six orders of magnitude of dynamic range. Fig. 3A and B and **Table 1**  Differentially expressed peripheral blood mononuclear cell (PBMC) gene protein products (GP) at the end of 4-week dawn-to-dusk dry fasting and one week after 4-week dawn-to-dusk dry fastingAverage Paired Log2 Fold ChangeaA1. GP Levels Upregulated at the End of 4-Week Dawn-to-Dusk Dry Fasting Compared with the GP Levels Before 4-Week Dawn-to-Dusk Dry FastingF10LSP1GLUD2MECP2TUBB4BTMEM40H2AFXACTR3BCFHR2HMGA1APOL1HSPA8HIST1H1BMYL9A2. GP Levels Downregulated at the End of 4-Week Dawn-to-Dusk Dry Fasting Compared with the GP Levels Before 4-Week Dawn-to-Dusk Dry FastingCALM2CALM1CALM3CD36FLNCRAB1AAPOHB1. GP Levels Upregulated One Week after 4-Week Dawn-to-Dusk Dry Fasting Compared with the GP Levels Before 4-Week Dawn-to-Dusk Dry FastingH2AFZH2AFVSOD2CPIGLL5KRT77ATP1A3B2. GP Levels Downregulated One Week after 4-Week Dawn-to-Dusk Dry Fasting Compared with the GP Levels Before 4-Week Dawn-to-Dusk Dry FastingPPIFATP5C1FLOT2ABCB11GNG5C. GP Levels Downregulated Both at the End of 4-Week Dawn-to-Dusk Dry Fasting and One Week after 4-Week Dawn-to-Dusk Dry Fasting Compared with the GP Levels Before 4-Week Dawn-to-Dusk Dry FastingAPOB
Genes (34): ABCB11, ACTR3B, APOB, APOH, APOL1, ATP1A3, ATP5F1C, CALM1, CALM2, CALM3, CD36, CFHR2, CP, F10, FLNC, FLOT2, GLUD2, GNG5, H1-5, H2AX, H2AZ1, H2AZ2, HMGA1, HSPA8, IGLL5, KRT77, LSP1, MECP2, MYL9, PPIF, RAB1A, SOD2, TMEM40, TUBB4B
